Paper: PMC9218365
Source: Rummagene, which extracts columns of genes from supplementary tables. Genes are given as human symbols even where the study used another organism, and not in the table's order.

Column: mmc6.xlsx-Sheet1-Unnamed_1
Caption: CQ and H. Groups 1–4 included 63.6% of the 789 shared genes (Figure 4B; **Table S7**)  Table S7. 789 shared genes between DEGs and DMGs, related to Figure 4
Genes (786): A4GALT AACS AAMDC AASDH ABCB6 ABHD12 ABL2 ACAA2 ACAD11 ACTR5 ACTRT3 ADAM19 ADCK1 ADCY8 ADD3 ADGRG1 ADSS1 AFAP1 AGAP1 AGAP6 AGGF1 AGPAT5 AHI1 AHR AKAP10 AKAP13 ALDH18A1 ALDH3A2 ALDOC ALPK2 ALS2 AMACR AMH ANKRD37 ANKRD50 ANTXR1 ANXA11 AOPEP APEH APLN AR ARFGEF2 ARFGEF3 ARG2 ARHGAP20 ARHGAP31 ARHGAP32 ARHGEF5 ARK2C ARL14EP ARLN ARMC8 ASB7 ASXL1 ATF2 ATG14 ATG4C ATG5 ATP10A ATP1B1 ATP6V0D1 ATPAF1 ATPAF2 ATRN AUTS2 AVIL BACH1 BAG6 BAIAP2 BAIAP2L2 BANP BARD1 BCAR1 BCKDHB BCL2L2 BCL9 BCOR BDKRB1 BEND5 BICRAL BIRC2 BMPER BNC2 BNIP3 BNIP3L BRD7 BRWD1 BZW2 C10orf88 C11orf96 C1QTNF1 C1orf198 C2CD2 C2CD5 C5orf46 CA9 CALD1 CAMKMT CAMSAP1 CAST CAV1 CBL CBX2 CCDC17 CCDC66 CCDC80 CCDC85A CCDC86 CCDC88A CCDC90B CCDC9B CCIN CCL20 CCL26 CCL28 CCNG2 CD99L2 CDA CDC34 CDH11 CDH6 CDIN1 CDIP1 CDKN3 CDR2 CENPE CEP152 CEP295 CEP95 CFAP251 CFAP300 CHD7 CHN1 CISD1 CKMT2 CLDN11 CLDN14 CLEC2B CLNS1A COG3 COG6 COL11A1 COL12A1 COL13A1 COL8A1 COLEC12 COPB1 COPS4 COXFA4L3 CPEB2 CPOX CPSF3 CPXM1 CREBRF CRLS1 CRNKL1 CROCC CRYBG3 CSNK1G1 CSNK2A1 CSNK2A2 CSTF3 CTPS2 CUL2 CUTC CWF19L2 CYP1B1 CYSTM1 DAAM1 DCBLD2 DCPS DDAH1 DDR2 DDX41 DECR1 DENND2A DGLUCY DHCR24 DHRS13 DHX58 DIPK1A DIPK2A DLC1 DMAC1 DNAAF2 DNAJC15 DNHD1 DOCK9 DPP9 DPY19L4 DPYSL2 DPYSL4 DRD4 DROSHA DTNA DUSP1 DUSP3 DYRK2 DYRK3 E2F2 E2F7 EBF1 EBNA1BP2 ECM2 EDC3 EEF1A2 EEF1AKMT1 EFCAB3 EFEMP1 EFL1 EFNB1 EGFLAM ELOVL6 EML4 ENO2 ENPEP EPAS1 EPS15 ERH ERO1A ESPNL EVA1A FAM114A1 FAM114A2 FAM13A FAM149B1 FAM185A FAM20C FAM234B FAM43B FARP1 FBXL5 FEM1B FGF11 FGF2 FIGNL1 FILIP1L FLRT2 FMNL2 FN3KRP FNBP4 FNIP1 FNIP2 FOLR3 FOXJ3 FOXN2 FRMD6 FZD9 GAB2 GABBR2 GAL GALM GALNT10 GALNT18 GARRE1 GASK1B GFRA2 GLI2 GLI3 GLMN GLRX GMFB GNG2 GOLGA8A GPER1 GPR137B GPR146 GPRC5C GREM1 GRK5 GYPE HACD2 HAGH HEG1 HELZ HENMT1 HERC3 HERC5 HES1 HES4 HGD HIBCH HIF1A HIKESHI HILPDA HIPK3 HK1 HLA-DRA HLA-G HLCS HOXB7 HPCAL1 HRH1 HSF2BP HTRA1 ICAM5 ID2 IDS IER3 IFFO2 IFNAR1 IFT70A IFTAP IL10RB IL1RAP IL32 ILRUN INO80D INSIG2 INTS9 IPO11 IRAK1BP1 IRS1 ISG20 ISM2 ISYNA1 ITGA11 ITPKA ITSN1 JAM2 JARID2 JAZF1 JMJD6 JMY JPH2 KANK1 KCNAB1 KCNE4 KCNK1 KCNK13 KCTD18 KDM3A KDM4B KDM4C KDM5A KDM6A KDM7A KHDC1 KHDRBS3 KIAA0586 KIF11 KIF18A KISS1R KLC1 KMT2C KPNA3 L3MBTL2 LANCL2 LARP1B LARS2 LDAH LDB2 LEP LFNG LHFPL2 LIMS1 LMAN1 LMNA LPCAT2 LRIG1 LRRC56 LRRC8E LTV1 LUM LURAP1L LYN LZTS1 MAD1L1 MAIP1 MAP3K13 MAP3K2 MAPK1 MAPK6 MAPRE2 MBNL1 MBP MCTS1 MDFIC MED15 MEIS2 METTL5 MFF MFSD2A MGLL MID1 MIMS1 MINAR1 MINDY3 MIPEP MKLN1 MKX MN1 MORC3 MOXD1 MPP2 MRPL1 MRPL50 MRPS27 MRPS31 MRPS6 MSANTD3 MSMO1 MSRB2 MSRB3 MT1A MT1G MT2A MT3 MTCP1 MTFMT MTFP1 MTMR3 MVB12B MXRA5 MYH10 MYLK N4BP3 NAA35 NABP1 NAT1 NAV2 NDC80 NDUFA12 NEDD1 NET1 NEXN NFIB NFXL1 NGLY1 NIBAN2 NNMT NNT NOD2 NOL3 NOTCH2 NPAS2 NPC1L1 NPIPB11 NPIPB15 NPIPB8 NPTX1 NQO1 NSL1 NTF3 NTN1 NTN4 NUDT1 NUFIP1 NUP35 OLFML3 ORC5 OSBPL1A OSGIN1 OXSR1 P3H2 PAAF1 PABIR2 PACC1 PACSIN3 PAFAH1B1 PAIP2 PALLD PANX1 PANX2 PARP8 PARVA PAX8 PBX1 PCDH7 PDE1C PDE5A PDGFC PDK3 PDXDC1 PFKFB3 PFKFB4 PFN2 PGK1 PHACTR2 PHC2 PHLDB2 PHLPP1 PICALM PIGC PIR PITPNC1 PJA2 PKNOX1 PKNOX2 PKP1 PLAGL1 PLCL2 PLCXD1 PLGRKT PLIN2 PLXNA1 PNPLA8 POFUT2 POFUT4 POLR3B POR POSTN PPFIA4 PPHLN1 PPM1A PPP1R12B PPP1R2 PPP2CA PPP2R5C PPP3CC PPTC7 PRDM10 PRICKLE1 PRICKLE2 PRKCE PRKRIP1 PRPF3 PRPS1 PRSS23 PRTFDC1 PSMD1 PTGES PTGFR PTGR1 PTP4A1 PTPN12 PTPN2 PTPRD PXN QSOX2 R3HCC1L RAB11A RAB11FIP5 RAB17 RAB20 RAB2A RAB33A RAB33B RAB3GAP1 RAB8B RABGEF1 RALA RALGAPB RAP1GAP RAPGEF4 RAPGEFL1 RASA2 RASEF RB1CC1 RBAK RBFOX2 RBM33 RBM43 RBPJ RCAN2 RECK RFESD RFTN1 RFX1 RGMB RGS12 RHBDL1 RHOBTB1 RHOJ RLF RMI2 RND3 RNF121 RNF135 RNF185 RNF20 RNF217 RO60 ROR2 RORA RRAGD RSBN1 RSPH9 RTN4IP1 RUNX1T1 RUNX2 RUSC2 RWDD3 S100P S100PBP SASH1 SCD5 SCYL2 SDC2 SDHAF3 SEC14L1 SEC14L2 SEMA4B SERPINE2 SETBP1 SFRP4 SH2D5 SH3GL1 SH3GL3 SH3PXD2B SHANK3 SIAH2 SIMC1 SLC17A9 SLC1A1 SLC1A3 SLC22A14 SLC22A15 SLC22A23 SLC22A4 SLC25A36 SLC25A4 SLC2A3 SLC2A5 SLC31A1 SLC35A1 SLC35G1 SLC38A5 SLC38A6 SLC43A2 SLC43A3 SLC5A3 SLC66A3 SLC6A8 SLC7A5 SLCO4A1 SLF1 SLX4IP SMG1 SMYD4 SNCAIP SNORC SNTB2 SNX33 SOAT1 SOCS5 SPAST SPC25 SPOCK2 SPTBN5 SRGAP1 SSBP2 ST3GAL5 ST7L ST8SIA5 STAMBPL1 STARD13 STARD5 STARD7 STAT4 STAU2 STC1 STK10 STRADB STRN STX3 SUB1 SULF1 SULT1A1 SULT1A4 SUPV3L1 SWAP70 SYNCRIP SYNDIG1 SYT7 SYTL3 TAF15 TAF4 TAF9B TANC1 TANGO6 TBC1D3C TCAF2 TERF1 TEX2 TEX29 TFDP1 TFDP2 TGIF1 THADA TIMMDC1 TIPARP TLN2 TM4SF19 TMED5 TMED9 TMEM140 TMEM145 TMEM184B TMEM185A TMEM217 TMEM230 TMEM248 TMEM45A TMEM74B TMEM87A TMOD2 TMX4 TNFRSF19 TNFRSF21 TNFSF13B TNFSF14 TNS1 TRAK1 TRIB3 TRIL TRIM22 TRIM33 TRIM39 TRIM44 TRIM9 TRIO TSPAN3 TSPYL4 TTC8 TUBA1C TUBA4A TUT7 UACA UBA6 UBASH3B UBE2E3 UBE2O UBQLN1 UBR3 UBR4 UBR5 UCHL3 UGCG UIMC1 UPRT UQCC2 UROS USP37 USP42 USP47 USP48 USP9X VCAN VEGFB VGLL4 VPS37D VPS50 WASL WDHD1 WDR12 WDR26 WDR43 WDR48 WDR7 WFDC3 WHRN WIPF1 XRCC5 YAE1 YIPF6 YJU2B YWHAQ ZBTB34 ZBTB42 ZEB2 ZFAND3 ZFC3H1 ZFHX4 ZFP90 ZMYM1 ZMYM4 ZNF133 ZNF30 ZNF432 ZNF45 ZNF451 ZNF469 ZNF480 ZNF490 ZNF518A ZNF564 ZNF609 ZNF616 ZNF626 ZNF627 ZNF789 ZP1 ZSCAN18 ZSCAN26 ZSCAN5A
